Paper: PMC3153388
Gene lists read by software from the paper's tables and supplementary files (Rummagene). Names were converted to human gene symbols, whatever the organism studied; row order is not kept.

Column: jbmr0025-0330.nxml--Unnamed_0
Caption: did not significantly attenuate the association between the 12 replicated SNPs and trabecular vBMD (**Table 3**)  Significant SNP Associations With Trabecular Volumetric BMD at the Femoral NeckGeneAPCATF2BMP3BMP7FGF18FLT1TGFB3THRBRUNX1
Genes (9): APC ATF2 BMP3 BMP7 FGF18 FLT1 RUNX1 TGFB3 THRB
